Paper: PMC10357017
Gene lists read by software from the paper's tables and supplementary files (Rummagene). Names were converted to human gene symbols, whatever the organism studied; row order is not kept.

Column: develop-150-201509-s1.pdf-10-Unnamed_1
Caption: cMET expression was absent and that the cultures highly expressed MEOX1 this time point (**Fig. S1**)  Click here for additional data file
Genes (9): KLF2, STAT3, PITX1, OSR2, BIRC5, NFIA, NFIX, TGIF2, TCF3

Column: develop-150-201509-s1.pdf-12-Primary_Antibodies
Caption: cMET expression was absent and that the cultures highly expressed MEOX1 this time point (**Fig. S1**)  Click here for additional data file
Genes (10): MEOX1, SIX1, SOX9, PAX3, POU5F1, PAX7, EYA2, ISL1, SOX10, SOX2
